Paper: PMC4539152
Gene lists read by software from the paper's tables and supplementary files (Rummagene). Names were converted to human gene symbols, whatever the organism studied; row order is not kept.

Column: v1.xml-Table_1-Unnamed_0
Genes (17): MBTPS1 SREBF2 INSIG2 HMGCS1 FASN CETP SREBF1 ABCA1 MYLIP SCAP ABCG1 HNF1A GAPDH LDLR HMGCR PCSK9 ACLY
